Paper: PMC13650151
Gene lists read by software from the paper's tables and supplementary files (Rummagene). Names were converted to human gene symbols, whatever the organism studied; row order is not kept.

Column: 44319_2026_904_MOESM13_ESM.pdf-2-BRCA1-FL_Interactors
Genes (6): BARD1, BRCA2, BRCC3, BRIP1, PALB2, TOPBP1

Column: 44319_2026_904_MOESM13_ESM.pdf-2-BRCA1-Δ11_Interactors
Genes (7): BABAM2, BARD1, BRCA1, BRCA2, PALB2, TOPBP1, UIMC1
